Gene lists read by software from the paper's tables and supplementary files (Rummagene). Names were converted to human gene symbols, whatever the organism studied; row order is not kept.

Genes (6): ACACA GAPDH IL6 PRKAA1 SDC2 SQSTM1
Column: fgene-12-628547.nxml--Name
Caption: added overnight at 4°C. Detailed information on the primary antibodies used is provided in **Table 1**  Information of primary antibodies used in western blotACACASDC2IL6PRKAA1SQSTM1GAPDH

Paper: PMC8292831
